Paper: PMC6128646
Gene lists read by software from the paper's tables and supplementary files (Rummagene). Names were converted to human gene symbols, whatever the organism studied; row order is not kept.

Column: pgen.1007595.s002.xls-Cr_VI_sensitive_mutants-Human
Caption: for 2,887 mutants, leading to the identification of 68 genes required for chromate resistance (**S1 Table**)  Chromate-sensitive mutants.Sheet 1 lists GI scores from 2 functional profiling experiments (Column C and D). Average rank (column E) is based on the “1026” experiment data. Spot assay (column F) indicates the lowest K2Cr2O7 concentration (10, 50, 100 or 200 μM) in which the mutant displayed sensitivity relative to wild type. Expressivity (column G) indicates whether the mutants displayed high, medium or low K2Cr2O7 sensitivity determined by functional profiling by Bar-seq (rows 2–52) or spot assay (rows 53–69). Column H describes the gene product for the identified mutants. Column I-K lists the corresponding homologs in S. cerevisiae (59 out of 68) and humans (52 out of 68). Column L indicates 21 genes required for CPT, HU or UV resistance identified using the same functional profiling platform (see Sheet 2) [27]. Column M indicates the genes required for arsenic or cadmium tolerance (10 out of 68 genes) identified using the same functional profiling platform [26]. Column N indicates genes whose budding yeast orthologs were identified in previous S. cerevisiae chromium-6 functional profiling screens (see Sheet 3) [28, 29]. Sheet 2 lists chromate-sensitive mutants that were also scored as sensitive to other genotoxins (CPT, HU, or UV) or TBZ in a previous functional profiling screen [27]. Sheet 3 compares S. pombe and S. cerevisiae Cr(VI) functional profiling screens. Sheet 4 lists growth inhibition (GI) scores for functional profiling experiments performed with hexavalent chromium.(XLS)  Click here for additional data file
Genes (31): CLSPN, RAD1, DDB1, PDSS1, CHMP6, SLC25A16, CBS, TERT, GPS1, CHEK2, USP14, STX8, AP3D1, SMG6, VMA12, COQ3, GFM2, RAD17, SQOR, COQ9, METAP2, TP53BP1, ROGDI, SOD2, TRNAU1AP, RBBP8, VPS28, ACTR8, CLINT1, TADA3, GALE
